Gene lists read by software from the paper's tables and supplementary files (Rummagene). Names were converted to human gene symbols, whatever the organism studied; row order is not kept.

Genes (21): ARMC8, ATRX, DNA2, DNAJB9, LSM6, MCM5, MED20, MLH1, MRPL9, OMA1, ORC4, PIF1, PWP1, RAD52, RFC5, SMC1A, SUPT16H, SUPT5H, TAF2, TOP1, TTK
Column: 975.nxml--Gene
Caption: overexpression increased the frequency of CANR mutants as compared to a vector alone control (**Table 1**)  Validated dMutator genes identified on solid mediaARC40BMH1BOP3CTF18DNA2EAP1GPI17LSM6MCM5MDG1MPH1MRPL9OMA1ORC4PIF1PWP1RAD52RAD54RAD57RFC5RNA15RPS6BRRM3SHE3SMC1SPT16SPT5SRB2SRM1SSL1TAF2TOP1UBP12VID28YDR248CYGR126WYHR122WMLH1

Paper: PMC5105872
